Paper: PMC9678945
Source: Rummagene, which extracts columns of genes from supplementary tables. Genes are given as human symbols even where the study used another organism, and not in the table's order.

Column: Data_Sheet_1.docx-5-MCC
Caption: was from inception to May 29, 2022. The detailed search strategy is described in **Supplementary Tables 1**  Click here for additional data file
Genes (10): BIRC3 CCL2 CCL20 CXCL2 CXCL8 IL6 NAMPT NFKBIA SOD2 TSLP

Column: Data_Sheet_1.docx-5-Degree
Caption: was from inception to May 29, 2022. The detailed search strategy is described in **Supplementary Tables 1**  Click here for additional data file
Genes (10): BIRC3 CCL2 CCL20 CXCL2 CXCL8 IL6 MAD2L1 NFKBIA SOD2 TSLP

Column: Data_Sheet_1.docx-5-EPC
Caption: was from inception to May 29, 2022. The detailed search strategy is described in **Supplementary Tables 1**  Click here for additional data file
Genes (10): BIRC3 CCL2 CCL20 CXCL2 CXCL8 IL6 NFKBIA RIPK2 SOD2 TSLP

Column: Data_Sheet_1.docx-5-Betweenness
Caption: was from inception to May 29, 2022. The detailed search strategy is described in **Supplementary Tables 1**  Click here for additional data file
Genes (10): BIRC3 CCL2 CXCL8 IL6 MAD2L1 MT1E NFKBIA NUSAP1 SOD2 TOP2A

Column: Data_Sheet_1.docx-5-EcCentricity
Caption: was from inception to May 29, 2022. The detailed search strategy is described in **Supplementary Tables 1**  Click here for additional data file
Genes (10): BIRC3 CCL2 CXCL8 IL6 MAD2L1 NFKBIA NUSAP1 RIPK2 SOD2 TOP2A

Column: fcvm-09-966182.pdf-2-IL6
Genes (7): BIRC3 CCL2 CSF1R CXCL8 NFKBIA SOD2 TYROBP

Column: fcvm-09-966182.nxml--node_name
Caption: also enriched in the TNF signaling pathway. The molecular docking scores are presented in **Table 4**  Molecular docking results in terms of the minimum binding energy (kcal/mol)CCL2IL6CXCL8CXCL2NFKB1ASOD2BIRC3TYROBPCSF1R
Genes (8): BIRC3 CCL2 CSF1R CXCL8 IL6 NFKBIA SOD2 TYROBP

Column: fcvm-09-966182.nxml--Targets
Genes (8): BIRC3 CCL2 CSF1R CXCL2 CXCL8 IL6 SOD2 TYROBP
